Paper: PMC6822059
Source: Rummagene, which extracts columns of genes from supplementary tables. Genes are given as human symbols even where the study used another organism, and not in the table's order.

Column: fgene-10-01031.nxml--Variables
Caption: that the ZWINT was an independent prognostic indicator for overall survival among EOC patients (**Table 2**)  Univariate and multivariate analyses of the correlation of CDCA5, FOXM1, KIF15, MCM2, and ZWINT expression with overall survival (OS) among epithelial ovarian cancer patientsHRAge (≤60 vs. >60)Stage (stages I and II vs. stages III and IV)Grade (G1 and G2 vs. G3 and G4)CDCA5FOXM1KIF15MCM2ZWINT
Genes (6): CDCA5 FOXM1 HR KIF15 MCM2 ZWINT

Column: Table_1.docx-0-Gene
Caption: samples (Figure 1). The data used to create Figure 1 can be seen in **Table S1**  Click here for additional data file
Genes (114): ABI3BP ADH1C ALDH1A1 ARX ASRGL1 ASS1 BACE2 BAMBI CAV1 CCDC68 CD24 CDCA5 CELF2 CHCHD10 CLDN3 CLEC4M CNRIP1 CP CRABP2 CSGALNACT1 CTHRC1 CXCL16 CXCR4 CXXC5 DEFB1 DLGAP5 EFEMP1 EHF EPCAM EPCIP EPHX4 ESM1 ESRP1 EYA2 FABP4 FAM171A1 FGF13 FOLR1 FOXM1 FOXQ1 FZD10 GADL1 GLDC GPR160 GPT2 GRHL2 H1-2 HBB HOXB2 IFI27 INAVA INHBB ISG15 ITLN1 KIF11 KIF15 KLHL14 KLK6 KPNA2 LCN2 LGR6 LHX2 LPAR3 LRRC32 LYPD1 LYPD6B MCM2 MECOM MEIS2 MELK MEOX1 MMP7 MPZL2 MYZAP NANOG NR2F1 PCDH9 PCOLCE2 PEG3 PFKP POLR2H PROCR PSAT1 PTX3 RGS1 RNASE4 RUNDC3B S100A2 S100A4 SCGB1D2 SCGB2A1 SCRIB SEL1L2 SFN SLC39A4 SLC4A11 SNCAIP SOX17 SPINT2 SPP1 ST6GALNAC1 STC2 SYT4 TLCD1 TMEM150C TMPRSS4 TNNT1 TRIP13 TUBA4A UBE2C UCP2 VGLL3 WFDC2 ZWINT

Column: Table_5.docx-0-Gene
Caption: these genes in EOC, we performed survival analysis on all the 114 DEGs first (**Table S5**)  Click here for additional data file
Genes (113): ABI3BP ADH1C ALDH1A1 ARX ASRGL1 ASS1 BACE2 BAMBI CAV1 CCDC68 CD24 CDCA5 CELF2 CHCHD10 CLDN3 CLEC4M CNRIP1 CP CRABP2 CSGALNACT1 CTHRC1 CXCL16 CXCR4 CXXC5 DEFB1 DLGAP5 EFEMP1 EHF EPCAM EPCIP EPHX4 ESM1 ESRP1 EYA2 FABP4 FAM171A1 FGF13 FOLR1 FOXM1 FOXQ1 FZD10 GADL1 GLDC GPR160 GPT2 GRHL2 H1-2 HBB HOXB2 IFI27 INHBB ISG15 ITLN1 KIF11 KIF15 KLHL14 KLK6 KPNA2 LCN2 LGR6 LHX2 LPAR3 LRRC32 LYPD1 LYPD6B MCM2 MECOM MEIS2 MELK MEOX1 MMP7 MPZL2 MYZAP NANOG NR2F1 PCDH9 PCOLCE2 PEG3 PFKP POLR2H PROCR PSAT1 PTX3 RGS1 RNASE4 RUNDC3B S100A2 S100A4 SCGB1D2 SCGB2A1 SCRIB SEL1L2 SFN SLC39A4 SLC4A11 SNCAIP SOX17 SPINT2 SPP1 ST6GALNAC1 STC2 SYT4 TLCD1 TMEM150C TMPRSS4 TNNT1 TRIP13 TUBA4A UBE2C UCP2 VGLL3 WFDC2 ZWINT
